Gene lists read by software from the paper's tables and supplementary files (Rummagene). Names were converted to human gene symbols, whatever the organism studied; row order is not kept.

Genes (11): AKT1S1 GAPDH CCND3 MLST8 PDIA3 TTI1 POLR2A TELO2 RAC1 DEPTOR CCND1
Column: MOL2-14-1850-s001.docx-1-Genes
Caption: synthesized by Genolution Pharmaceuticals (Seoul, Korea). The siRNA target sequences are shown in Table **S1**  Fig. S1. Time‐course changes of cell viability and protein level after STAT3 knockdown. Fig. S2. Effect of eIF4B knockdown on cap‐dependent translation. Fig. S3. The mRNA expression of mTORC1 components in STAT3 knockdown cells. Fig. S4. Effect of STAT3 knockdown on mTOR signaling in MLST8 knockdown or MLST8‐overexpressed HCT116 cells. Fig. S5. Effect of IL‐6 treatment on MLST8 gene expression in HCT116 cells. Fig. S6. Effect of STAT1 knockdown on MLST8 gene expression in HCT116 cells. Table S1. The siRNA target sequences. Table S2. The primer sequences for real‐time PCR  Click here for additional data file

Paper: PMC7400782
